Paper: PMC4416191 (part 4 of 15)
Gene lists read by software from the paper's tables and supplementary files (Rummagene). Names were converted to human gene symbols, whatever the organism studied; row order is not kept.

Column: 1471-2164-16-S4-S1-S5.xlsx-core_pairs_GBM-ceRNA1
Caption: regulation and functions among different cancer types, we analyzed pairwise correlation coefficients of the **5**  Additional file 5Table S2. Lists of core ceRNA pairs and core ceRNAs in four cancer types  Click here for file
Genes (2320): AARS1, AASDHPPT, ABAT, ABCA1, ABCA3, ABCA8, ABCD3, ABCE1, ABCF1, ABCG2, ABHD10, ABHD11, ABHD3, ABHD4, ABI1, ABITRAM, ABL1, ABLIM1, ACAA1, ACAA2, ACACA, ACAD8, ACADM, ACAT1, ACAT2, ACBD3, ACKR3, ACLY, ACO1, ACP1, ACP2, ACSBG1, ACSL1, ACSL3, ACTMAP, ACTN1, ACTN4, ACTR1A, ACTR1B, ACTR2, ACTR6, ACVR1, ACYP2, ADA2, ADAM9, ADD1, ADD3, ADGRA3, ADGRB3, ADGRG1, ADGRL3, ADGRL4, ADH5, ADI1, ADIPOR2, ADM, ADNP, ADNP2, ADPGK, ADSS2, AEBP1, AFTPH, AGK, AGL, AGO1, AGPAT1, AGPAT5, AHCY, AHCYL1, AHR, AK1, AK2, AKAP11, AKAP12, AKT1, AKTIP, ALCAM, ALDH3A2, ALDH7A1, ALG6, ALG9, ALKBH1, AMD1, AMFR, AMOTL2, AMPD2, ANK2, ANKMY2, ANKRA2, ANKRD10, ANKRD11, ANKRD17, ANKRD27, ANKRD46, ANKRD49, ANKRD6, ANOS1, ANP32E, ANXA4, ANXA6, ANXA7, AOPEP, AP1G1, AP1S2, AP2A2, AP2B1, AP2M1, AP3D1, AP3M2, AP3S2, APBA2, APH1A, APLP2, APMAP, APOLD1, APP, APPBP2, APPL1, APPL2, APTX, AQP1, AQP4, ARCN1, AREL1, ARF1, ARF3, ARF6, ARFGAP3, ARFIP2, ARHGAP12, ARHGAP17, ARHGAP29, ARHGAP5, ARHGEF18, ARHGEF2, ARHGEF3, ARHGEF6, ARHGEF7, ARID1A, ARID5B, ARL1, ARL2, ARL4A, ARL4C, ARL5A, ARMC1, ARMCX3, ARNT2, ARPC1A, ARPC3, ARPC4, ARPC5L, ASAH1, ASCC1, ASCC3, ASH2L, ASRGL1, ASTN1, ASXL2, ATF1, ATF3, ATF7IP, ATG12, ATG5, ATP10D, ATP1A2, ATP1B2, ATP2A2, ATP2B1, ATP2B4, ATP2C1, ATP5MJ, ATP6V0E1, ATP6V0E2, ATP6V1A, ATP6V1B2, ATP6V1D, ATP6V1E1, ATP6V1G2, ATP9A, ATRX, ATXN1, ATXN10, ATXN2, AUH, AUTS2, AZIN1, B3GAT1, B4GALT3, B4GALT5, BABAM2, BACE1, BAG1, BAG5, BAMBI, BASP1, BAZ1B, BAZ2B, BBS1, BBS10, BBS4, BCAN, BCAS2, BCHE, BCKDK, BCL10, BCL2L13, BCL6, BCL7B, BCLAF1, BDH2, BECN1, BET1, BEX4, BFAR, BID, BIN1, BIRC2, BLCAP, BLMH, BMAL1, BMERB1, BMI1, BMPR1A, BNIP3, BPGM, BPTF, BRD2, BRD3, BRD4, BSCL2, BSDC1, BSG, BTAF1, BTBD1, BTBD3, BTG3, BUB3, BUD23, BZW1, C11orf58, C11orf68, C1D, C1S, C1orf174, C1orf216, C2CD5, C2orf42, C3AR1, C5orf15, C5orf22, C6orf120, C6orf62, C8orf33, C9orf78, CA12, CA2, CAAP1, CAB39, CACYBP, CADM1, CALCOCO2, CALD1, CALM1, CALM3, CALR, CALU, CAMLG, CAMSAP2, CAND1, CANT1, CANX, CAP2, CAPRIN1, CAPRIN2, CAPZA1, CAPZA2, CAPZB, CARHSP1, CASC3, CASD1, CASK, CASP3, CAST, CAT, CAV1, CAVIN1, CBFB, CBR4, CBS, CBX1, CBX3, CBX5, CBX6, CBY1, CCDC28A, CCDC47, CCDC59, CCDC86, CCDC92, CCL2, CCN1, CCN2, CCNB1, CCNC, CCND2, CCND3, CCNG1, CCNL1, CCT6A, CD151, CD163, CD164, CD2BP2, CD302, CD44, CD46, CD47, CD53, CD58, CD59, CD83, CD93, CDC23, CDC25B, CDC34, CDC42, CDC42BPA, CDC50A, CDH10, CDH11, CDH2, CDIPT, CDK2AP2, CDKN1A, CDKN1B, CDKN2AIP, CDS2, CDV3, CDYL, CEBPG, CELSR2, CENPF, CENPU, CEP170, CEP350, CEP57, CEP68, CEPT1, CERK, CERT1, CES2, CHCHD3, CHCHD7, CHD1, CHD9, CHFR, CHL1, CHMP1B, CHMP2B, CHMP7, CHORDC1, CHST10, CHST12, CHST2, CHSY1, CIAO1, CIAPIN1, CIRBP, CISD1, CKAP2, CKAP4, CKLF, CKS1B, CLASP1, CLASP2, CLCN3, CLDND1, CLEC2B, CLIC4, CLINT1, CLIP2, CLIP3, CLK2, CLK4, CLN5, CLP1, CLSTN1, CMTM6, CNDP2, CNIH1, CNOT2, CNOT7, CNOT8, CNP, CNTNAP1, COASY, COBL, COG2, COG5, COIL, COL1A2, COL3A1, COL4A1, COL4A2, COL4A5, COL5A2, COL6A3, COLEC12, COLGALT2, COMMD10, COMMD3, COMMD8, COMMD9, COMT, COPA, COPS2, COPS4, COPS6, COPS7A, COPS8, COPZ1, COQ10B, COQ2, COQ9, CORO1C, CORO2B, COTL1, COX11, COX7A2L, CP, CPD, CPNE1, CPNE3, CPSF4, CPSF6, CRBN, CREB3L2, CREBL2, CREG1, CRIM1, CRK, CRLF3, CRMP1, CRNKL1, CROT, CRTC3, CRY1, CRYZ, CRYZL1, CS, CSDE1, CSE1L, CSF1R, CSK, CSNK1A1, CSNK1D, CSNK1E, CSNK1G2, CSNK2A1, CSNK2A2, CSRP1, CSTF3, CSTPP1, CTBP2, CTCF, CTDSP1, CTDSP2, CTNNA1, CTNNA2, CTNNBIP1, CTNND1, CTNND2, CTR9, CTSA, CTSF, CTSK, CTSO, CTSS, CUL1, CUL2, CUL3, CUL4A, CUL5, CX3CR1, CXADR, CXCL10, CXCL14, CXCR4, CYB5A, CYB5B, CYB5R1, CYB5R4, CYBC1, CYBRD1, CYFIP1, CYFIP2, CYP51A1, CYREN, CYRIB, CZIB, DAAM1, DAAM2, DAB2, DAG1, DAP, DAP3, DARS1, DAZAP1, DAZAP2, DBF4, DBN1, DBNDD2, DCK, DCLK1, DCN, DCP1A, DCP2, DCPH1, DCTD, DCTN4, DCTN6, DCUN1D1, DDB1, DDHD2, DDIT4, DDOST, DDX17, DDX18, DDX19A, DDX21, DDX23, DDX3X, DDX42, DDX46, DDX47, DEGS1, DEK, DELE1, DENND2B, DENND4B, DENR, DEPP1, DERA, DERL1, DERL2, DEXI, DFFA, DHCR24, DHFR, DHRS3, DHX15, DHX40, DIABLO, DIMT1, DKC1, DKK3, DLAT, DLD, DLG5, DLST, DMTF1, DMXL1, DMXL2, DNAAF5, DNAJA2, DNAJA3, DNAJB1, DNAJB14, DNAJB6, DNAJB9, DNAJC15, DNM1L, DNPEP, DOCK4, DOK5, DPF2, DPM2, DPP3, DPP6, DPP8, DPY19L1, DPY19L4, DPYD, DPYSL3, DR1, DSE, DTNA, DTX4, DUSP1, DUSP14, DUSP22, DUSP6, DUT, DVL3, DYNC1LI1, DYNLT3, E2F3, E2F6, EBAG9, ECHDC1, ECHDC2, ECM2, EDNRB, EEIG1, EFCAB14, EFEMP1, EFHC1, EFHD1, EFHD2, EFNA1, EFNB2, EFS, EGFR, EGR1, EHBP1, EHD4, EI24, EID1, EIF1AX, EIF2AK1, EIF2AK3, EIF2S1, EIF2S2, EIF3A, EIF3B, EIF3J, EIF4B, EIF4E, EIF4EBP2, EIF4H, EIF5, EIF5B, EIPR1, ELAVL1, ELF1, ELMO1, ELMO2, ELOA, ELOC, ELOVL1, EMC1, EMC8, EMP1, ENAH, ENC1, ENDOD1, ENO2, ENPP2, ENTPD6, ENTR1, ENY2, EP300, EPAS1, EPB41L2, EPCIP, EPHA4, EPM2AIP1, EPS15, EPS8, ERBIN, ERCC8, ERGIC2, ERLIN2, ERP29, ESF1, ETF1, ETFRF1, ETV5, EVI2A, EVI2B, EXOC1, EXT2, EXTL2, EZH2, F13A1, F2R, F3, F8, F8A1, FADD, FADS1, FADS2, FAM107A, FAM111A, FAM120A, FAM131A, FAM222B, FAM32A, FAM53C, FAM89B, FAM8A1, FARP1, FBXL12, FBXL5, FBXL7, FBXO21, FBXO28, FBXO3, FBXO34, FBXO9, FBXW11, FBXW2, FCGR2A, FCGRT, FCHSD2, FDFT1, FDX1, FEM1C, FEN1, FEZ2, FHL1, FILIP1L, FIP1L1, FJX1, FKBP1A, FLNC, FLOT1, FMR1, FN1, FN3KRP, FNBP1, FNBP1L, FNBP4, FNDC3A, FNDC3B, FNDC4, FOS, FOXG1, FOXO1, FRYL, FSCN1, FSTL1, FTO, FUBP3, FUCA1, FUS, FUT8, FXR1, FZD3, FZD7, G3BP1, G3BP2, GAB2, GABBR1, GADD45A, GAL3ST4, GALNS, GALNT1, GALNT7, GANAB, GAP43, GAPVD1, GARRE1, GATAD1, GATAD2A, GATD3, GATM, GBE1, GBP1, GBP2, GCA, GCC2, GCLC, GCLM, GCSH, GDI1, GDI2, GEM, GET1, GFAP, GFPT2, GGA1, GGNBP2, GGPS1, GHITM, GID8, GIMAP4, GINS1, GIPC1, GLB1, GLDC, GLG1, GLIPR1, GLRX, GLRX5, GLUD1, GMFB, GMNN, GNA12, GNAI2, GNAI3, GNB1, GNG12, GNG4, GNPDA1, GNS, GOLGA4, GOLGA5, GOLGA8A, GOLGB1, GOLM1, GOLPH3, GOLPH3L, GOLT1B, GORASP1, GORASP2, GOSR1, GOT1, GOT2, GPATCH8, GPBP1L1, GPD1L, GPI, GPKOW, GPNMB, GPR137B, GPR19, GPR37, GPRASP1, GPRC5B, GPSM2, GPX3, GPX7, GRAMD2B, GRB10, GRB2, GRIA2, GRPEL1, GRSF1, GSDME, GSK3B, GSPT1, GSPT2, GSTA4, GSTM3, GTF2A2, GTF2B, GTF2E1, GTF2E2, GTF2H1, GTF2H5, GTF2I, GTF3C1, GTF3C2, GYG1, GYS1, H1-0, H2AZ2, H2BC21, HABP4, HACD2, HACD3, HADH, HADHA, HARS1, HARS2, HCCS, HCLS1, HDAC1, HDAC2, HDAC3, HDAC9, HDDC2, HDGF, HDGFL3, HDHD5, HDLBP, HEATR1, HEBP1, HECA, HECTD3, HEG1, HELZ, HERC2, HERPUD1, HGSNAT, HK1, HLA-DPB1, HLA-DQB1, HLTF, HMBOX1, HMGB2, HMGB3, HMGCL, HMGCR, HMGN4, HMOX1, HNRNPA0, HNRNPC, HNRNPDL, HOMER1, HPRT1, HPS5, HRH1, HS1BP3, HS2ST1, HSD17B11, HSDL2, HSPA2, HSPA9, HSPB8, HSPBAP1, HSPH1, HTATSF1, HYOU1, IBTK, ICE1, ICE2, ICMT, ID2, ID4, IDH1, IDH3A, IER2, IER5, IFI44L, IFIT5, IFNGR2, IFRD1, IFT57, IFT81, IFT88, IGF2BP2, IGF2R, IGFBP3, IGFBP4, IGFBP5, IGSF3, IL10RB, IL13RA1, ILF3, IMP3, IMPA1, ING3, INHBB, INPP5A, INPP5F, INSIG1, INSIG2, INSM1, IPO9, IQGAP1, IRAK1, IRF9, IRS2, ISCA1, ISCU, ISOC1, ITFG1, ITGA5, ITGA6, ITGB1BP1, ITM2A, ITM2C, ITPKB, ITPRID2, IVNS1ABP, JADE1, JAG1, JAK1, JAM3, JMJD1C, JOSD1, JPT1, JTB, JUN, JUNB, JUND, KANSL2, KBTBD11, KBTBD2, KCMF1, KCNJ16, KCNJ2, KCTD12, KCTD3, KCTD5, KDELR1, KDELR2, KEAP1, KHDC4, KHDRBS3, KHSRP, KIAA0232, KIDINS220, KIF13B, KIF1A, KIF1B, KIF2A, KIF3B, KIF5B, KIF5C, KIFBP, KLC1, KLF10, KLF2, KLF6, KLHDC3, KLHL2, KLHL21, KLHL23, KLHL9, KMT5B, KPNA1, KPNA2, KPNA3, KPNB1, KRAS, KRCC1, KRR1, KRT10, KYAT3, LAGE3, LAMC1, LAMP1, LAMP2, LANCL1, LANCL2, LAPTM5, LARP1, LARS1, LASP1, LBR, LDOC1, LEMD3, LEPROT, LEPROTL1, LETMD1, LHFPL2, LHFPL6, LIMA1, LIMCH1, LIMS1, LITAF, LMAN2L, LMO2, LMO3, LMO4, LPL, LPXN, LRIG1, LRP1, LRP4, LRPAP1, LRPPRC, LRRC17, LRRC40, LRRC41, LRRC47, LRRC59, LRRC8D, LRRFIP1, LRRN3, LRRTM2, LSAMP, LSG1, LSM1, LSM12, LSM14A, LSM5, LTBP1, LUC7L, LUC7L2, LYN, LYPLA1, LYRM1, LYRM2, LYRM4, LYZ, LZTFL1, M6PR, MACF1, MACIR, MACROH2A1, MAD2L1, MAEA, MAFB, MAFF, MAGEF1, MAGI2, MAML1, MAN1C1, MAN2A1, MAN2B2, MANSC1, MAP1LC3B, MAP2, MAP2K1, MAP3K15, MAP3K4, MAP4, MAP4K3, MAP4K4, MAP7D1, MAPK1, MAPK10, MAPK6, MAPRE1, MAPT, MARCHF2, MARCHF3, MARCHF6, MARCHF7, MARCKS, MARF1, MARK3, MARK4, MAT2A, MAT2B, MATN2, MBD1, MBD3, MBD4, MBNL1, MBP, MCAM, MCFD2, MCL1, MCM3, MCM6, MCTS1, MCUR1, ME2, MEA1, MED1, MED13, MED17, MED21, MED23, MED27, MED28, MED4, MEGF9, MEIS1, MEIS2, MEMO1, MEN1, MEPCE, METAP1, METAP2, MEX3C, MFHAS1, MFN2, MFSD1, MFSD12, MGAT1, MGLL, MGP, MGRN1, MID1, MID1IP1, MIEF1, MINPP1, MIS12, MKNK1, MKNK2, MKRN1, MKRN2, MLC1, MMD, MMP2, MMUT, MNT, MOAP1, MOB4, MOCS2, MORC3, MOSPD1, MOXD1, MPC1, MPC2, MPDU1, MPDZ, MPHOSPH6, MPP1, MRC2, MREG, MRFAP1L1, MRM2, MRPL11, MRPL15, MRPL17, MRPL19, MRPL22, MRPL24, MRPL28, MRPL34, MRPL35, MRPL42, MRPL49, MRPL57, MRPL9, MRPS10, MRPS11, MRPS14, MRPS16, MRPS18A, MRPS18B, MRPS2, MRPS27, MRPS35, MRPS7, MRTFB, MRTO4, MS4A4A, MS4A6A, MSMO1, MSN, MSRA, MSRB1, MSRB2, MSX1, MTCH2, MTCP1, MTDH, MTERF1, MTHFD2, MTMR1, MTMR2, MTMR4, MTMR6, MTMR9, MTREX, MTUS1, MX1, MXI1, MXRA5, MXRA8, MYC, MYCBP2, MYD88, MYDGF, MYH10, MYLK, MYO10, MYO1B, MYO6, NAP1L1, NAP1L3, NAP1L4, NAPA, NASP, NAT10, NAV2, NBN, NBR1, NCALD, NCAN, NCBP2, NCK2, NCOA1, NCOA6, NCOR1, NDE1, NDEL1, NDN, NDP, NDRG1, NDRG2, NDRG3, NDRG4, NDUFA10, NDUFA5, NDUFA9, NDUFC2, NECAP1, NECAP2, NEDD8, NEDD9, NEK4, NELL2, NETO2, NFASC, NFE2L1, NFIB, NFIL3, NGDN, NGLY1, NIBAN1, NID1, NINJ1, NIPSNAP1, NIPSNAP2, NISCH, NKAPD1, NKRF, NKTR, NKX2-2, NLGN1, NLGN4X, NME4, NOL8, NONO, NOTCH1, NOTCH2, NOVA1, NPC1, NPEPPS, NPLOC4, NPTN, NPTX2, NR2E1, NR2F2, NR3C1, NRAS, NRCAM, NREP, NRIP1, NRN1, NSF, NSFL1C, NSMAF, NSUN5, NT5C2, NT5E, NTRK2, NUAK1, NUCB1, NUDT11, NUDT3, NUDT4, NUP133, NUP153, NUP43, NUP54, NUSAP1, NXN, NXT2, OAZ2, ODR4, OGA, OGDH, OGFOD1, OLFML3, OMG, OPA1, OPTN, ORMDL2, OS9, OSBP, OSBPL11, OSBPL1A, OSBPL8, OSBPL9, OSER1, OSTM1, OTUB1, OXCT1, OXR1, OXSR1, P4HA1, P4HB, PA2G4, PABPN1, PACSIN2, PADI2, PAF1, PAFAH1B1, PAICS, PAIP1, PAK2, PALLD, PANK2, PAPOLA, PAQR3, PAQR4, PARN, PARP1, PARVA, PAX6, PBK, PBRM1, PBX3, PCDH17, PCDH9, PCLAF, PCM1, PCMT1, PCNP, PCYOX1, PCYOX1L, PDCD10, PDCD6, PDCD6IP, PDE4B, PDE6D, PDE8A, PDE8B, PDGFA, PDGFC, PDGFRA, PDHA1, PDHB, PDHX, PDIA6, PDPN, PDXDC1, PDXK, PDZD2, PEF1, PEG10, PELI1, PELO, PEMT, PEPD, PER1, PEX11B, PEX12, PEX19, PEX3, PFDN1, PFKFB3, PFKM, PFKP, PGD, PGK1, PGRMC1, PGRMC2, PHB1, PHC1, PHC2, PHF1, PHF11, PHF2, PHF20, PHF21A, PHIP, PHKB, PHLDA1, PID1, PIGK, PIK3R1, PIN4, PINK1, PIP5K1C, PIPOX, PITPNA, PITPNB, PITPNC1, PJA1, PJA2, PKD2, PKIA, PKN2, PLAT, PLEKHA5, PLEKHB1, PLEKHB2, PLEKHF2, PLLP, PLOD1, PLOD2, PLP1, PLPBP, PLPP1, PLPP3, PLPPR4, PLS3, PLSCR3, PLSCR4, PMM1, PMPCB, PNMA1, PNMA2, PNN, PNO1, PNPO, PNRC1, PNRC2, PODXL, POGK, POGZ, POLA1, POLD3, POLDIP2, POLE3, POLI, POLR2E, POLR2F, POLR2H, POLR2J, POLR2K, POLR3B, POLR3K, POMGNT1, POP4, POP5, POSTN, POT1, POU3F2, PPA2, PPCS, PPIC, PPID, PPIF, PPM1D, PPM1G, PPME1, PPP1CB, PPP1R10, PPP1R11, PPP1R12A, PPP1R3C, PPP2CA, PPP2CB, PPP2R2A, PPP2R5C, PPP2R5E, PPP3CA, PPP3CB, PPP4R1, PPP6C, PRAF2, PRC1, PRDX3, PREB, PRELID3B, PREPL, PRKACB, PRKAG1, PRKAR1A, PRKAR2B, PRKD1, PRKDC, PRKRA, PRKRIP1, PRNP, PROM1, PROS1, PRPF4, PRPF40A, PRPS1, PRPS2, PRPSAP1, PRPSAP2, PRR13, PRRC1, PRSS23, PRUNE2, PSAT1, PSD3, PSEN1, PSIP1, PSMA5, PSMD10, PSMD3, PSMD5, PSMD7, PSMD8, PSMD9, PSME3, PSMF1, PSRC1, PTBP1, PTCD3, PTDSS1, PTK2, PTP4A1, PTPA, PTPN11, PTPN13, PTPN4, PTPRE, PTPRF, PTPRK, PTPRM, PTX3, PUM1, PUM2, PUS7, PXDC1, PXDN, PXMP2, PYGB, PYROXD1, QDPR, QKI, R3HDM2, R3HDM4, RAB11A, RAB14, RAB1A, RAB1B, RAB20, RAB21, RAB22A, RAB2A, RAB3GAP1, RAB3GAP2, RAB40B, RAB4A, RAB5A, RAB5B, RAB5C, RAB7A, RAB8A, RAB9A, RABGAP1, RABGEF1, RACGAP1, RAD1, RAD21, RAD23B, RAF1, RAI14, RALA, RALB, RALBP1, RALGDS, RALY, RANBP2, RANBP6, RANBP9, RAP1A, RAP1GDS1, RAP2A, RAP2B, RAP2C, RASA1, RASSF2, RB1CC1, RBBP4, RBBP6, RBL2, RBM12, RBM15B, RBM22, RBM23, RBM25, RBM26, RBM3, RBM34, RBM5, RBM7, RBM8A, RBMS1, RBX1, RCAN1, RCAN2, RCBTB1, RCBTB2, RCHY1, RCN1, RCN2, RDH11, RDX, REEP1, REEP5, REPIN1, RER1, RETREG2, RETREG3, RETSAT, REV1, REV3L, RFC2, RFK, RFTN1, RFX5, RGL1, RGL2, RGPD5, RGS1, RGS19, RGS2, RGS5, RHEB, RHOBTB3, RHOC, RHOG, RHOQ, RHOT1, RIC8A, RIDA, RIN2, RIOK3, RIOX2, RIT1, RLF, RLIG1, RMDN1, RMI1, RNASEH1, RND3, RNF10, RNF103, RNF11, RNF111, RNF13, RNF138, RNF139, RNF14, RNF24, RNF34, RNF38, RNF4, RNF40, RNF44, RNF7, RNH1, RNPS1, RO60, ROBO1, ROCK1, RPA1, RPA2, RPL28, RPN1, RPP30, RPS6KA2, RPS6KC1, RRAGA, RRAGD, RRM2, RRS1, RSAD1, RSBN1, RSL1D1, RSRC1, RSRC2, RSRP1, RSU1, RTCA, RTCB, RTF2, RTN1, RUBCN, RUFY1, RUFY3, RUSC1, RWDD2B, RYBP, S100PBP, SACM1L, SACS, SAE1, SALL1, SALL2, SAP18, SAP30BP, SAR1A, SAR1B, SART1, SART3, SASH1, SATB1, SATB2, SCAMP1, SCARB2, SCCPDH, SCD, SCG5, SCIN, SCN3A, SCNM1, SCRN1, SDC2, SDC3, SDC4, SDF2, SDHAF3, SDHC, SDHD, SEC14L1, SEC16A, SEC22B, SEC23A, SEC23B, SEC24A, SEC24B, SEC24C, SEC61A1, SEC63, SEH1L, SELENOT, SEMA5A, SEPHS1, SEPHS2, SEPTIN10, SEPTIN11, SEPTIN8, SEPTIN9, SERBP1, SERINC3, SERP1, SERPINA1, SERPINE1, SERPINH1, SERTAD2, SESN1, SETD1B, SETD3, SETD5, SETX, SF1, SF3A1, SF3A3, SFPQ, SFXN1, SGCB, SGSM2, SGTA, SH2B3, SH3BGR, SH3BGRL, SH3BP4, SH3BP5, SH3GL1, SH3GLB1, SH3YL1, SHC1, SHMT2, SHOC2, SHQ1, SHROOM2, SHTN1, SIAH1, SIDT2, SINHCAF, SLA, SLBP, SLC11A2, SLC12A7, SLC16A1, SLC1A2, SLC1A4, SLC20A1, SLC24A3, SLC25A12, SLC25A13, SLC25A32, SLC25A36, SLC25A38, SLC25A4, SLC25A44, SLC25A46, SLC26A2, SLC2A1, SLC2A10, SLC30A9, SLC31A1, SLC31A2, SLC35A5, SLC35D2, SLC35E3, SLC38A1, SLC39A1, SLC39A14, SLC39A6, SLC41A3, SLC4A4, SLC6A1, SLC7A5, SLC9A6, SLTM, SMAD1, SMAD2, SMAD4, SMARCA4, SMARCA5, SMARCC2, SMARCE1, SMC4, SMC5, SMC6, SMIM7, SMNDC1, SMPD4, SMS, SMURF2, SMYD2, SNAP25, SNAP29, SNN, SNRK, SNRPB2, SNRPD1, SNRPD3, SNRPE, SNU13, SNW1, SNX10, SNX11, SNX19, SNX2, SNX27, SNX4, SNX5, SNX6, SNX7, SOBP, SOCS2, SOD2, SON, SORD, SORL1, SOX11, SOX2, SOX4, SOX9, SP3, SPAG9, SPART, SPECC1L, SPEN, SPG11, SPG21, SPG7, SPIN1, SPOCK1, SPOP, SPRY1, SPRY2, SPRY4, SPTLC1, SPTSSA, SQSTM1, SRP19, SRP72, SRPK2, SRPRA, SRPRB, SRPX, SRR, SS18L1, SS18L2, SSBP2, SSPN, SSR1, SSR3, SSRP1, ST13, STAG1, STAG2, STAM, STAMBP, STAT1, STAT3, STAU1, STEAP3, STK17A, STK24, STK25, STK38L, STK39, STMN1, STOM, STON1, STX12, STX18, STXBP1, SUCLG2, SUCO, SUMO1, SUMO3, SUMO4, SUPT16H, SUPT4H1, SUPT7L, SUSD6, SUZ12, SV2A, SWAP70, SYF2, SYNCRIP, SYNE2, SYNGR2, SYNJ2BP, SYPL1, SYT11, TAF11, TAF2, TAF7, TAGLN2, TANK, TAOK3, TAPBP, TARDBP, TASOR, TASOR2, TATDN2, TAX1BP1, TBC1D15, TBC1D9B, TBK1, TBL2, TCAF1, TCERG1, TCF4, TCFL5, TCIM, TCTA, TCTN3, TDG, TENM4, TENT5A, TERF1, TERF2, TEX2, TEX261, TFB2M, TFE3, TFG, TFRC, TGFB1I1, TGFBI, TGIF1, TGOLN2, THAP11, THAP12, THBS2, THOC2, THTPA, THUMPD1, THY1, TIA1, TIGAR, TIMCC, TIMM13, TIMM17A, TIMM23, TIMP2, TIMP3, TIPARP, TIPRL, TJP1, TJP2, TLCD3A, TM4SF1, TM9SF3, TMBIM1, TMBIM4, TMCO1, TMED2, TMED3, TMED5, TMED7, TMED9, TMEM100, TMEM106B, TMEM109, TMEM123, TMEM127, TMEM131, TMEM135, TMEM14A, TMEM165, TMEM168, TMEM176A, TMEM184B, TMEM230, TMEM248, TMEM255A, TMEM33, TMEM41B, TMEM43, TMEM47, TMEM50A, TMEM50B, TMEM70, TMEM87A, TMEM97, TMEM9B, TMOD1, TMT1A, TNFAIP6, TNFRSF21, TNIK, TNIP1, TNIP2, TNKS2, TNPO1, TNPO3, TNS3, TOB1, TOB2, TOMM20, TOMM70, TOP1, TOP2A, TOPBP1, TOPORS, TOR1A, TOR1AIP1, TOR1B, TP53BP2, TPCN1, TPD52, TPD52L2, TPGS2, TPM4, TPP1, TPP2, TPR, TPST1, TPST2, TPX2, TRAK2, TRAM1, TRIAP1, TRIB1, TRIB2, TRIM13, TRIM2, TRIM22, TRIM27, TRIM33, TRIM37, TRIM44, TRIM8, TRIM9, TRIOBP, TRPS1, TSC1, TSC22D3, TSEN34, TSFM, TSLIG3A, TSN, TSNAX, TSPAN12, TSPAN13, TSPAN14, TSPAN31, TSPAN6, TSPYL1, TSPYL4, TSR2, TTC13, TTC19, TTC3, TTC4, TUFM, TULP3, TUT7, TWF1, TXLNA, TXN2, TXNDC15, TXNDC5, TXNIP, TXNL4A, TXNRD1, UBAC1, UBAP1, UBAP2, UBE2A, UBE2B, UBE2D2, UBE2D3, UBE2G1, UBE2H, UBE2L3, UBE2L6, UBE2N, UBE2Q1, UBE2V2, UBE2W, UBE2Z, UBE3A, UBE3C, UBE4A, UBL3, UBN1, UBP1, UBR5, UFL1, UFM1, UGDH, UNC119B, UNC13B, UNG, UPF3A, UQCC1, UQCRB, URI1, URM1, USF2, USO1, USP10, USP13, USP14, USP16, USP22, USP25, USP3, USP33, USP34, USP4, USP47, USP7, USP8, USP9X, UTP11, UTP14C, UXS1, VAMP3, VAPA, VAPB, VAT1, VCAM1, VCAN, VCP, VDAC1, VEGFA, VEZF1, VGLL4, VPS13C, VPS26A, VPS37B, VPS37C, VPS45, VPS4A, VPS4B, VPS8, WAC, WARS1, WASF1, WASF3, WASHC4, WASHC5, WBP1L, WBP2, WDR1, WDR19, WDR26, WDR3, WDR41, WDR45B, WDR47, WDR7, WDR73, WDR82, WEE1, WFS1, WIPF2, WIPI1, WIPI2, WNK1, WNT5A, WSB1, WSB2, WSCD1, WTAP, WWC3, XKR8, XPC, XPO1, XPO6, XRCC5, YARS1, YBX3, YEATS2, YES1, YIPF5, YIPF6, YKT6, YLPM1, YME1L1, YPEL5, YRDC, YTHDC1, YTHDF1, YTHDF2, YTHDF3, YWHAE, YWHAH, YY1, ZBTB11, ZBTB20, ZBTB35, ZBTB38, ZBTB5, ZC3H11A, ZC3H14, ZC3H7A, ZC3HAV1, ZCCHC10, ZCCHC8, ZDHHC14, ZDHHC7, ZEB1, ZFAND3, ZFAND5, ZFP36, ZFP36L1, ZFR, ZFYVE16, ZFYVE21, ZHX2, ZIC1, ZKSCAN1, ZMAT3, ZMIZ1, ZMPSTE24, ZMYM3, ZMYM4, ZMYND11, ZMYND8, ZNF106, ZNF12, ZNF140, ZNF146, ZNF148, ZNF189, ZNF195, ZNF207, ZNF22, ZNF274, ZNF292, ZNF302, ZNF331, ZNF395, ZNF43, ZNF532, ZNF544, ZNF562, ZNF587, ZNF611
